Gene lists read by software from the paper's tables and supplementary files (Rummagene). Names were converted to human gene symbols, whatever the organism studied; row order is not kept.

Genes (365): ZRANB2, NHERF2, RPL22L1, STRIP2, B4GALT1, SUDS3, MTHFD2, WDR13, C8orf34, RTL9, ZSWIM7, FAM222A, LTBP2, AK1, TMEM98, L3MBTL1, MFN1, ARL6IP5, IL17RA, RHOJ, DPY30, CNIH2, CHDH, SERPINI2, XPR1, NKPD1, OTUB2, NDUFS5, PARP8, ZNF93, CACUL1, PLCD3, DHRS7, ANKRD50, PTRH1, EPSTI1, RBM45, ENDOD1, PPM1K, SKIC3, ZDHHC21, DNAL1, AHNAK2, PRCP, COL1A2, IGFLR1, GSTA4, PJA2, C14orf132, HLA-A, SLC2A5, CLDN1, ENOSF1, RBM11, ERLEC1, SLC35E3, ELL3, PREX2, DUSP3, SMAD2, EPCIP, OLA1, ZNF831, MARCHF1, ATP8B1, FN1, MGP, SCCPDH, PTPN21, ZNF417, BCAS4, SLC25A32, OCIAD1, ESF1, MLF1, OTULINL, CCNJ, TNFRSF11A, DIP2B, TMEM165, PTGFR, ADGRE1, SPIN2B, GPR155, GOPC, ANKIB1, SRFBP1, RPL37A, COL28A1, HACD1, SURF6, P4HA1, MT1M, RABGEF1, TBXA2R, GOLGA8B, MOCS2, GATB, SACM1L, MTMR2, NMRK1, PCDH7, GALNTL6, CDK3, SLC6A11, SUGT1, ADI1, OPTN, PPP2R1B, SLC35F5, TRIO, ACO1, GNS, ATXN3, MYBBP1A, CASD1, QRSL1, PHLDB2, LSM8, NAALADL2, ENPP1, PARP2, SP110, MMP7, HEATR1, BLOC1S2, ISG20L2, THBS2, PGRMC1, KTN1, EID2, SFXN1, CDT1, SLC51A, TP53RK, MTF2, FAM135A, TNFRSF10D, KLF2, GPD2, PTGR2, CACYBP, AP5Z1, OSGEP, IFT54, GK5, MBD5, MS4A7, LRRK1, TNIP3, SRD5A1, AEBP2, MGA, NCR3, CEP41, B3GLCT, ACACB, GIMAP7, DCBLD2, ARHGAP18, TBC1D15, LPCAT2, STK17B, DNAH11, PANK3, PANX1, GPR180, WDR12, H2AZ2, DIP2A, CDC50A, JCAD, LUZP1, CIMAP3, SHMT1, CNOT8, IFT38, ACSBG1, BRI3BP, WDR73, KIAA0753, NDUFS1, ZNF616, PRPH2, SRGAP1, RPAP3, POLR3G, NDUFAF5, ZNF483, SS18, SPTLC1, L3HYPDH, MRPS18C, KCNAB3, ACOT2, ACTR2, TMX3, GEMIN4, SDR42E1, RIOX2, DNM1, PDZD8, YIPF3, ZNF732, IRF5, SELENOI, GCFC2, CDC42SE1, ROCK2, ZNF529, CEP43, ITGA4, WDR33, INSIG2, TRIM4, TTC9, ZNF268, CCDC88A, POLR1A, CERS2, HLA-E, POLI, PHLDB3, WDR41, HNRNPDL, SULF1, GGCX, POT1, TMEM231, MTRR, TMPO, IRAK1BP1, EVC, TENT2, XPO4, PDPR, RALB, TBC1D30, SLC15A2, ADAMTSL1, SPATA2L, MAN2A2, MZT1, TRAPPC3, NARS2, WFDC3, RNF169, ZNF736, RPAP2, RASA1, GIMAP1, S1PR3, EXOC4, NT5DC3, ERMAP, USHBP1, ENTPD2, ST8SIA1, SEC62, TNFRSF10A, MED28, PPT1, EIF2A, NUP54, TOR1AIP2, NOA1, ABLIM1, DHTKD1, GVQW3, CCNG1, ADAM22, EPS15, IGSF11, ZNF737, PCDHB5, ARPC5, MDN1, CLBA1, TFIP11, MRTO4, SLFNL1, DCK, S100A14, PAM, RAB3C, METAP1, VPS37A, RIGI, LNPK, C9orf78, GSTO1, ATIC, METTL18, ZNF75A, CCDC43, FAM229B, SMC2, PRPSAP1, AIG1, ANKRD42, UBAP2, IMMP2L, HOOK3, DRC9, BECN1, SLFN12, HDAC2, LVRN, HLA-DQA1, WASF2, NDUFV3, MYO9A, SP6, CHKA, FPGS, TXNRD2, ARMC1, CHURC1, DCP2, AVL9, CRAT, TRIP6, TLL1, NAB1, ITGAV, DRC11, DENND4B, HINFP, LGI2, PCDHB2, USP3, PPM1N, APPL1, LPCAT1, TM4SF18, SNAPC3, CYP51A1, CRIPT, ANGPT2, MTRF1L, DDX21, PTER, NUDT19, TMEM33, FLRT2, NREP, ZNRF2, HIF1AN, ZNF681, DFFB, CERS4, ANKLE2, MAN1A2, UTP4, MARCHF8, BAG1, PPP3R1, HIPK3, KCTD16, TMX1, THAP3, UBE2D3, ARF3, RPL9, NFKBIE
Column: pgen.1008977.s009.xlsx-Lung-Gene_ID
Caption: 5% with a pA-QTL in at least one tissue (see examples in Fig 2B–2D; **S3 Table**)  PAS pA-QTLs and their association with eQTLs and GWAS SNPs.(XLSX)  Click here for additional data file

Genes (366): PPM1N, OCIAD1, TMPO, PAM, SLFN12, THAP3, HDAC2, CCNG1, AP5Z1, BLOC1S2, KLF2, MGP, RIGI, ZNF737, ANKRD42, PCDH7, TXNRD2, WDR12, GPR155, YIPF3, ZNF483, SLC35F5, AHNAK2, CDK3, NDUFS1, PANK3, HNRNPDL, METTL18, CERS2, RNF169, JCAD, SELENOI, SHMT1, RPL22L1, FAM135A, ADGRE1, GALNTL6, POLR3G, ZNF117, MZT1, ARF3, KCTD16, SLC25A32, DHTKD1, CHDH, WASF2, B3GLCT, IL17RA, WDR33, BECN1, MDN1, TMEM231, HACD1, MTRR, CCDC88A, ACTR2, B4GALT1, ZNF93, GATB, SRFBP1, TMEM165, ACO1, TM4SF18, MAN2A2, ADAM22, LUZP1, QRSL1, BRI3BP, CNOT8, ACACB, SULF1, DIP2B, DNAH11, ZNF616, ADI1, RTL9, MFN1, SKIC3, MS4A7, GOLGA8B, EIF2A, FPGS, SRGAP1, MARCHF8, KCNAB3, GEMIN4, TFIP11, HIF1AN, IRAK1BP1, IGFLR1, MTMR2, NHERF2, HIPK3, NCR3, XPR1, LSM8, SLC15A2, SMC2, EID2, PTPN21, SDR42E1, TRIM4, TNFRSF10A, ERLEC1, TOR1AIP2, NREP, TBC1D15, NAB1, PRCP, INSIG2, GCFC2, LPCAT1, SNAPC3, LRRK1, COL1A2, MRTO4, EPS15, PRPH2, P4HA1, AIG1, TP53RK, DFFB, TTC9, TNFRSF10D, MAN1A2, SMAD2, SACM1L, KIAA0753, GPD2, OPTN, TMEM33, SURF6, IFT38, CHKA, MYO9A, L3HYPDH, IRF5, NOA1, TBXA2R, PPT1, SLC35E3, SPTLC1, MOCS2, PRPSAP1, CASD1, EPSTI1, CHURC1, IGSF11, FAM229B, LNPK, PARP8, C8orf34, WFDC3, GSTO1, CRAT, CERS4, MT1M, PHLDB2, PCDHB2, ZNF75A, DRC9, ATIC, BCAS4, RAB3C, EXOC4, ZRANB2, PANX1, ISG20L2, CCNJ, GIMAP1, DNM1, ACOT2, RASA1, RALB, HOOK3, CEP43, OTUB2, ATP8B1, APPL1, MBD5, ZNF268, DNAL1, ZDHHC21, HINFP, GIMAP7, SPIN2B, SUDS3, ROCK2, RBM11, ARMC1, TNIP3, KTN1, AVL9, ITGA4, TRAPPC3, TBC1D30, SFXN1, MTF2, METAP1, OTULINL, UBAP2, PDPR, ARPC5, HEATR1, OLA1, CEP41, ZNF681, THBS2, CNIH2, LTBP2, PTER, TNFRSF11A, MTRF1L, ABLIM1, SS18, CYP51A1, ZNRF2, USHBP1, POLI, EVC, C9orf78, ZNF831, S1PR3, GSTA4, RHOJ, NDUFV3, CLDN1, FN1, AK1, DRC11, POT1, SCCPDH, RPAP2, PDZD8, XPO4, SRD5A1, ITGAV, VPS37A, DCK, ACSBG1, NT5DC3, MYBBP1A, ZNF417, NARS2, SUGT1, SP6, PTRH1, RPL37A, ESF1, SLFNL1, FLRT2, DDX21, RIOX2, SOD2, CIMAP3, ENPP1, WDR13, ENTPD2, SP110, L3MBTL1, ZSWIM7, ENOSF1, ZNF736, POLR1A, ANKLE2, ST8SIA1, TRIO, NUDT19, GK5, PJA2, PCDHB5, LPCAT2, RBM45, PHLDB3, H2AZ2, TMX1, CDC50A, CACUL1, WDR73, DPY30, MED28, ADAMTSL1, CDC42SE1, DCBLD2, PLCD3, NDUFAF5, ERMAP, PREX2, IMMP2L, ZNF529, PTGR2, DHRS7, STRIP2, ELL3, ANKIB1, ANKRD50, HLA-E, ARL6IP5, NDUFS5, OSGEP, MTHFD2, RABGEF1, PGRMC1, ZNF732, PPP2R1B, TMX3, IFT54, CACYBP, DIP2A, DUSP3, C14orf132, SPATA2L, HLA-DQA1, MMP7, STK17B, NMRK1, BAG1, PPM1K, SERPINI2, GGCX, PTGFR, GOPC, NUP54, SEC62, PARP2, TENT2, AEBP2, RPAP3, GPR180, FAM222A, SLC2A5, DCP2, TLL1, MARCHF1, MLF1, LVRN, USP3, CLBA1, WDR41, TRIP6, MGA, COL28A1, ENDOD1, TMEM98, UBE2D3, UTP4, ANGPT2, CRIPT, S100A14, NAALADL2, MRPS18C, NKPD1, CDT1, SLC6A11, PPP3R1, NFKBIE, ARHGAP18, ATXN3, HLA-A, EPCIP, RPL9, DENND4B, CCDC43, LGI2, SLC51A, GNS
Column: pgen.1008977.s009.xlsx-Lung-Gene_Symbol
Caption: 5% with a pA-QTL in at least one tissue (see examples in Fig 2B–2D; **S3 Table**)  PAS pA-QTLs and their association with eQTLs and GWAS SNPs.(XLSX)  Click here for additional data file

Genes (273): PDZD8, METTL18, TRIM4, LUZP1, SPATA2L, RPAP3, UTP4, ZNF529, ZNF483, RPL22L1, DNAH11, SKIC3, MARCHF1, ZNRF2, IFT54, LSM8, LNPK, PTPN21, DHRS7, MED4, POLR1A, CHDH, NMRK1, MAN2A2, CRIPT, PRPH2, SELENOI, OLA1, ZNF736, MIER1, IRAK1BP1, ELL3, SCCPDH, H2AZ2, OPTN, CYP51A1, SMC2, ACO1, NDUFS1, HLA-DQA1, ACACB, RNF169, PMP22, CACUL1, GSTA4, B4GALT1, BECN1, TMEM98, CLBA1, AK1, DNAL1, RHOJ, PARP2, NT5DC3, MET, RTL9, RPS12, GPD2, ROCK2, ENDOD1, TMEM165, TMPO, CDT1, ATIC, IFT38, ARF3, BAG1, OR51E1, GPR180, MRPS10, RASA1, CCT2, ESYT2, RABGEF1, ARHGAP18, MED28, PLEKHG3, NLN, WDR13, EIF2A, GPR155, TNFRSF10D, TRIP6, PTER, SNAPC3, ZNF616, AP5Z1, MYBBP1A, CCNG1, OSGEP, TP53RK, CNIH2, OXTR, ARMC1, TMEM176A, ACOT2, BLOC1S2, SHMT1, EIF3F, SLC25A32, STRIP2, TXNRD2, C9orf78, SNX31, HLA-A, ZNF737, XPO4, CERS2, L3MBTL1, KTN1, ANKRD42, LPCAT1, EID2, MAN1A2, MDN1, MARCHF8, RPL9, PARP8, NFKBIE, TMEM231, B3GLCT, PHLDB3, OTUB2, SEC62, DIP2B, AEBP2, THRB, L3HYPDH, CLDN1, GSTO1, FPGS, ACTR2, DRC9, CERS4, ANGPT2, TARS3, IRF5, HLA-E, GK5, MKKS, FN1, ZSWIM7, POT1, STK17B, ISG20L2, PAM, HEATR1, GCSH, SS18, MRTO4, IL17RA, ARL6IP5, FAM229B, MFN1, INSIG2, DCBLD2, TRAPPC3, CHKA, CFL2, TBC1D30, EIF2AK1, GIMAP1, IMMP2L, SUGT1, QRSL1, LPCAT2, GATB, TLR6, NDUFS5, DFFB, DENND4B, HIF1AN, WASF2, EIF4E, PJA2, GCFC2, KLF2, SRFBP1, ENPP1, LRRK1, NDUFV3, EPS15, S1PR3, CEP41, LVRN, MTRR, NHERF2, METAP1, PLCD3, ENOSF1, TFIP11, FBXL17, SP110, IGFLR1, TBXA2R, YME1L1, SUDS3, CDC50A, CYB5B, MTRF1L, AVL9, CASD1, SYTL3, CHLSN, RIOX2, TNFSF9, DIP2A, NUDT19, PTGFR, PCDHB2, UGGT1, SLC2A5, MRS2, TTC9, CEP43, SLFN5, ALDH6A1, WDR41, P4HA1, MYOZ3, CHURC1, RPAP2, IGSF11, UBE2D3, COL1A2, PTGR2, PANX1, PARVB, FAM20B, TNFRSF11A, RIGI, USHBP1, SPIN2B, C1GALT1, PTPN18, NDUFAF5, SURF6, ESF1, MOCS2, SPTLC1, MYO9A, ERMAP, AIG1, PDPR, SLC35E3, SLC35F5, SFXN1, HACD1, COL28A1, CCDC43, SACM1L, LGI4, TMX1, PHACTR2, HNRNPDL, ADI1, BCAS4, MRPS18C, GOLGA8B, WFDC3, TLL1, SLC15A2, PANK3, ARPC5, NARS2, EXOC4, CCDC88A, POLI, RBM45, PPM1K, CLGN, ACSBG1, KIAA0753
Column: pgen.1008977.s009.xlsx-Muscle_Skeletal-Gene_ID
Caption: 5% with a pA-QTL in at least one tissue (see examples in Fig 2B–2D; **S3 Table**)  PAS pA-QTLs and their association with eQTLs and GWAS SNPs.(XLSX)  Click here for additional data file

Genes (275): ZNF483, PANK3, STK17B, ACO1, EIF3F, GCFC2, IL17RA, ANKRD42, ARL6IP5, SUGT1, DCBLD2, RPAP2, NMRK1, NDUFV3, PANX1, OR51E1, MED28, AK1, POT1, HIF1AN, ARPC5, MET, PTGR2, MARCHF8, NHERF2, GPR155, INSIG2, HEATR1, TMEM165, HLA-A, TMEM231, TMPO, TBXA2R, BCAS4, ENDOD1, WASF2, CEP41, NDUFS5, UGGT1, METTL18, ZNF736, ALDH6A1, SS18, TTC9, IRF5, NDUFS1, SLC35E3, STRIP2, THRB, CYB5B, SURF6, POLI, L3MBTL1, ZNF117, IRAK1BP1, MED4, PMP22, S1PR3, HNRNPDL, MKKS, SLC35F5, AP5Z1, PTER, TBC1D30, IFT54, SOD2, OTUB2, CDC50A, TFIP11, EPS15, RIOX2, PPM1K, PRPH2, ARMC1, FPGS, TLR6, PHACTR2, ATIC, AVL9, ACSBG1, WFDC3, EIF4E, LGI4, P4HA1, RTL9, FAM20B, PLEKHG3, QRSL1, OXTR, RABGEF1, ROCK2, SPTLC1, MIER1, DIP2A, NT5DC3, AIG1, RASA1, GPD2, MYOZ3, EXOC4, RPAP3, EIF2AK1, LVRN, TARS3, ELL3, EID2, PARVB, NUDT19, ACTR2, FBXL17, PAM, SHMT1, POLR1A, SNX31, MAN1A2, RNF169, PLCD3, GSTO1, LRRK1, GSTA4, FAM229B, CDT1, SRFBP1, RPL22L1, UTP4, PTPN21, CLBA1, GK5, PHLDB3, ESF1, MYBBP1A, CASD1, ESYT2, B4GALT1, LUZP1, GATB, CRIPT, OSGEP, GIMAP1, SKIC3, LSM8, SCCPDH, TNFRSF10D, MFN1, IGFLR1, DNAH11, IGSF11, SLC2A5, H2AZ2, ACOT2, ADI1, PARP2, CHKA, MTRR, SFXN1, UBE2D3, EIF2A, MTRF1L, SYTL3, PTPN18, RHOJ, MRS2, MDN1, LPCAT2, CERS4, CLGN, L3HYPDH, OPTN, ZNF529, NDUFAF5, WDR41, PTGFR, DENND4B, LNPK, BLOC1S2, CLDN1, TNFRSF11A, ANGPT2, SELENOI, MAN2A2, GPR180, DNAL1, B3GLCT, RBM45, MRTO4, TMX1, CACUL1, MOCS2, BAG1, TRAPPC3, ARHGAP18, SP110, TP53RK, KTN1, SEC62, SMC2, DHRS7, CHURC1, ERMAP, PDPR, LPCAT1, KLF2, GOLGA8B, CCDC43, DFFB, C1GALT1, TNFSF9, CCNG1, RPS12, PCDHB2, CHDH, NLN, ZNF737, TLL1, COL28A1, SLFN5, PARP8, TMEM176A, SPATA2L, FN1, CNIH2, CEP43, METAP1, HLA-E, USHBP1, TMEM98, HACD1, OLA1, CYP51A1, CHLSN, PJA2, RPL9, YME1L1, SNAPC3, C9orf78, MRPS10, ZNRF2, ENPP1, MYO9A, SLC15A2, ARF3, ENOSF1, DRC9, XPO4, ACACB, PDZD8, SACM1L, BECN1, CFL2, AEBP2, CCT2, CCDC88A, CERS2, ISG20L2, TRIP6, NFKBIE, TXNRD2, SLC25A32, WDR13, COL1A2, ZSWIM7, GCSH, MRPS18C, MARCHF1, TRIM4, NARS2, IMMP2L, KIAA0753, DIP2B, SUDS3, HLA-DQA1, IFT38, ZNF616, RIGI, SPIN2B
Column: pgen.1008977.s009.xlsx-Muscle_Skeletal-Gene_Symbol
Caption: 5% with a pA-QTL in at least one tissue (see examples in Fig 2B–2D; **S3 Table**)  PAS pA-QTLs and their association with eQTLs and GWAS SNPs.(XLSX)  Click here for additional data file

Genes (286): CCNG1, GOLPH3, TMX1, SUGT1, C8orf34, NDUFS1, PRPH2, DFFB, RPL9, AHNAK2, PSD3, DAPK1, ZNF737, USP31, NCR3, HLA-A, RABGEF1, NUDT19, HEATR1, ZNF681, ARF3, DCUN1D5, ZNF268, TRIM4, ATIC, SLC2A5, ARPC5, ACTR2, GK5, VPS37A, OR51E1, TMEM98, DIP2B, ST8SIA1, PCDHB2, FAM20B, TNFRSF11A, NT5DC3, ZDHHC21, EPSTI1, ACO1, PTGR2, ANKRA2, CEP41, CDC42SE1, ZNF736, ESF1, KCTD16, ISG20L2, GPR180, ROCK2, ZNF525, IGFLR1, DCBLD2, PMP22, CDK17, GOPC, CDK3, RIOX2, MTRF1L, UGGT1, S100A14, ZNF732, PPP2R1B, OSGEP, NDUFAF5, AIG1, H2AZ2, TRAPPC6B, MYO9A, DUSP3, ETNPPL, ERMAP, NREP, ENTPD2, PTER, CDC50A, SURF6, SLBP, RALB, SLC15A2, DNAL1, ERLEC1, TFIP11, KLF2, LPCAT1, POLR3G, TLL1, RBM45, ELL3, TTC9, OPTN, RIGI, MGP, TMEM165, TLR6, EIF5AL1, CYB5B, DIP2A, NDUFV3, ENPP1, MRTO4, PANK3, HLA-DQA1, CDT1, SLC35F5, LYPD1, ATXN3, LSM8, TENT2, NAALADL2, CRIPT, IFT54, MIER1, LVRN, LUZP1, UBAP2, PPM1N, MS4A7, FN1, MARCHF1, GM2A, ZNRF2, IFT38, AP5Z1, TARS3, WASF2, EID2, L3HYPDH, SLC51A, CASD1, ZNF529, PPT1, PRR11, MTRR, B3GLCT, ACOT2, NOA1, DDX21, TMEM161A, NDUFS5, C9orf78, SARS1, GSTA4, CACNA1E, METAP1, DCK, HNRNPDL, STRIP2, JCAD, MLF1, SS18, SRGAP1, ANKRD42, CHKA, TMEM231, IRF5, COL1A2, TXNRD2, WDR41, IRAK1BP1, ZSWIM7, GIMAP7, ACACB, RPAP3, SLC35E3, KMT2C, TMPO, RTL9, SHMT1, FCHSD2, TMEM33, USP37, ARMC1, NFKBIE, MED28, CACYBP, KIAA0753, MAN1A2, CACUL1, RNF169, HIF1AN, CHDH, ZRANB2, IL13RA1, FAM135A, SLFNL1, MTMR2, MRPS18C, PAM, SELENOI, MFN1, LNPK, APPL1, STK17B, SKIC3, DHRS7, EIF2A, BECN1, DNAH11, WFDC3, ADAMTSL1, CHLSN, COL28A1, CLDN1, NAB1, CERS4, GCFC2, ANGPT2, TNFRSF10A, FPGS, GVQW3, MT1M, PDPR, RPAP2, CERS2, POLI, NHERF2, UTP4, SLC25A32, PANX1, CHRNB4, USHBP1, GCSH, RPL22L1, BRI3BP, EIF3F, CYP51A1, PPP3R1, SNAPC3, SP6, POLR1A, DHTKD1, EIF2AK1, NUP54, BLOC1S2, BAG1, THBS2, ITGAV, BAG2, NCAPD2, FAM222A, GLRB, SP110, PPM1K, EPCIP, ANKIB1, PCDHB5, OLA1, ZNF417, PRCP, ZNF483, CIMAP3, IL17RA, XPO4, TP53RK, EXOC4, ENDOD1, PHLDB3, SRD5A1, RAB3C, RRM2, CHURC1, DSG3, GGCX, SPIN2B, ADI1, HIPK3, H4C16, TSPYL6, LPCAT2, PDZD8, TRIP6, GIMAP1, VWDE, RIIAD1, SPTLC1, INSIG2, CLPB, SULF1, SCCPDH, TRIO, CCDC88A, LGI2, BCAS4, DEPDC1B
Column: pgen.1008977.s009.xlsx-Testis-Gene_ID
Caption: 5% with a pA-QTL in at least one tissue (see examples in Fig 2B–2D; **S3 Table**)  PAS pA-QTLs and their association with eQTLs and GWAS SNPs.(XLSX)  Click here for additional data file

Genes (286): IFT54, ENTPD2, CHRNB4, S100A14, CDK17, KCTD16, SOD2, AIG1, MAN1A2, LPCAT1, HEATR1, OLA1, TLR6, NAALADL2, PANX1, ROCK2, IRAK1BP1, PAM, PPT1, ZNF736, KIAA0753, LUZP1, RRM2, IFT38, NUP54, EIF2AK1, MTRF1L, ZNF681, OR51E1, EIF2A, CLPB, CHDH, BAG1, SP110, AHNAK2, ARMC1, MLF1, ACOT2, SS18, ETNPPL, GIMAP1, METAP1, SLFNL1, ANKRD42, GOPC, FCHSD2, LNPK, GIMAP7, PPP2R1B, PTER, WFDC3, COL28A1, TXNRD2, ARPC5, ZNF268, WDR41, PPM1N, TLL1, CLDN1, NREP, WASF2, CACNA1E, RIIAD1, RALB, TRAPPC6B, LVRN, DEPDC1B, HIF1AN, KLF2, ZNF525, ATIC, TP53RK, MTMR2, CASD1, ZNF117, NDUFAF5, PPM1K, PSD3, PDZD8, COL1A2, TTC9, ARF3, PHLDB3, RPL22L1, HLA-A, CACYBP, MTRR, CDT1, CDK3, ZNF732, PCDHB5, CERS4, TRIP6, BAG2, STK17B, LPCAT2, UTP4, DIP2B, EID2, ZNF417, L3HYPDH, PANK3, CDC50A, TMEM161A, TSPYL6, AP5Z1, RTL9, ADAMTSL1, MT1M, POLI, NDUFV3, TMEM33, GCFC2, TRIO, BRI3BP, INSIG2, SURF6, CACUL1, RIOX2, GCSH, DDX21, B3GLCT, SNAPC3, DNAL1, SCCPDH, ANKIB1, JCAD, RBM45, TFIP11, MRPS18C, ZSWIM7, GM2A, OPTN, ZNF737, TENT2, HIPK3, TMEM98, CCNG1, SLBP, ERMAP, DIP2A, ADI1, RPL9, VWDE, TMEM231, DHRS7, MRTO4, SELENOI, FAM20B, VPS37A, SRGAP1, ELL3, EPSTI1, BECN1, DCK, NUDT19, CERS2, UBAP2, LSM8, RIGI, CYB5B, GLRB, SKIC3, SLC15A2, SLC2A5, NFKBIE, FPGS, SUGT1, C9orf78, TMX1, HLA-DQA1, IL17RA, PTGR2, PRCP, MFN1, TNFRSF11A, SP6, C8orf34, SLC51A, CIMAP3, RPAP2, USP37, TNFRSF10A, ZDHHC21, HNRNPDL, TMEM165, DHTKD1, PCDHB2, GGCX, CCDC88A, NCR3, ENDOD1, EPCIP, NDUFS1, ANGPT2, ACO1, CHURC1, ISG20L2, PPP3R1, ZNF483, ACTR2, SLC35F5, DCBLD2, FN1, BCAS4, GOLPH3, LYPD1, ITGAV, ST8SIA1, RABGEF1, TRIM4, CHLSN, H4C16, PMP22, SHMT1, UGGT1, RAB3C, ESF1, NHERF2, DAPK1, EIF3F, SLC25A32, DSG3, ZNF529, BLOC1S2, CYP51A1, MED28, MYO9A, SLC35E3, NCAPD2, GSTA4, POLR1A, EIF5AL1, CHKA, ZNRF2, TMPO, ERLEC1, TARS3, LGI2, OSGEP, CRIPT, STRIP2, POLR3G, XPO4, USHBP1, PRR11, RPAP3, IGFLR1, ATXN3, USP31, PDPR, NAB1, ANKRA2, DFFB, SRD5A1, IL13RA1, EXOC4, DCUN1D5, DNAH11, DUSP3, MGP, FAM222A, ENPP1, H2AZ2, FAM135A, NT5DC3, MARCHF1, PRPH2, NOA1, MS4A7, KMT2C, CDC42SE1, GPR180, APPL1, NDUFS5, ZRANB2, SPTLC1, GK5, CEP41, SULF1, THBS2, IRF5, SPIN2B, RNF169, MIER1, ACACB
Column: pgen.1008977.s009.xlsx-Testis-Gene_Symbol
Caption: 5% with a pA-QTL in at least one tissue (see examples in Fig 2B–2D; **S3 Table**)  PAS pA-QTLs and their association with eQTLs and GWAS SNPs.(XLSX)  Click here for additional data file

Genes (352): PIAS2, GSTA4, CCNG1, TMEM165, RIGI, PLEKHG3, GEMIN4, BAG1, MAN1A2, PCDHB2, SS18, NAB1, EID2, IRAK1BP1, PRPH2, KMT2C, FCHSD2, TMEM231, ZSWIM7, AK1, DCP2, DENND2D, HLA-DQA1, RPL9, RSRC2, GLRB, PHLDB2, TMX1, CERS2, ASB1, SURF6, STK17B, UBE2D3, MTRF1L, YME1L1, SLC51A, SMAD2, SLC25A32, SUDS3, HLA-A, TNFRSF10A, NDUFS5, SLC15A2, PARP8, LUZP1, ANGPT2, XPO4, BCAS4, GALNTL6, MRTO4, SLC35F5, TMEM98, WDR36, CACYBP, AP5Z1, CHURC1, MLF1, TARS3, OSGEP, GM2A, DIP2A, CHDH, ANKRA2, KCTD16, POLR3G, TSPYL6, ENDOD1, ZNF736, SLFNL1, PLCD3, SARS1, TM4SF18, KLF2, RNF169, MTRR, DNAH11, PDZD8, PSD3, TRAPPC3, TLL1, H4C16, TMPO, RPS12, PJA2, IGFLR1, NKPD1, WDR13, DIP2B, HLA-E, TTC9, MARCHF1, SLFN12, TRIO, DPY30, FAM135A, UGGT1, OLA1, SRGAP1, COL28A1, EPS15, TNFRSF11A, NHERF2, BAG2, DHRS7, CLPB, PCDH7, LNPK, WDR73, RPAP2, SP110, L3HYPDH, RNF150, ZNF483, TMEM33, FPGS, GPR155, PRTFDC1, TBC1D15, LSM8, MDN1, ATIC, PPP2R1B, DCK, CPS1, AVL9, PANX1, CNIH2, SLC2A5, LVRN, WFDC3, MED28, SDHD, PHLDB3, PPP3R1, SNX31, RALB, INSIG2, EIF2A, EIF4E, IFT54, CIMAP3, ZDHHC21, ARHGAP18, RNF41, RPAP3, POT1, SYTL3, TP53RK, PTPN21, NUDT19, LYPD1, EVC, DRC9, ADI1, NDUFV3, USP3, MYO9A, RPL22L1, TMX3, NUP54, MRS2, PDPR, SHMT1, ENPP1, ABLIM1, KCNAB3, SCCPDH, CDK17, RAB3C, ZNF417, NT5DC3, ARF3, ACTR2, MYEF2, CDT1, KBTBD2, RABGEF1, MGP, MBD5, ZNF268, ARPC5, BECN1, SMC2, MIER1, GOPC, TNIP3, ZNF681, CRIPT, NDUFAF5, DNM1, ETNPPL, FAM222A, C9orf78, SLC27A2, MS4A7, SFXN1, ST8SIA1, HACD1, GNAL, MRPS10, SLC2A3, EIF3F, HIF1AN, CEP41, CACUL1, HNRNPDL, METAP1, PAM, CLDN1, USHBP1, MFN1, B3GLCT, ENTPD2, LPCAT2, PTPN18, L3MBTL1, GOLGA8B, IMMP2L, PTGR2, RBM11, SACM1L, NCAPD2, POLR1A, XPR1, GSTO1, ZNF732, QRSL1, GPD2, PGRMC1, AHNAK2, WDR33, LGI2, CAV1, NREP, GNS, B4GALT1, PTER, NFS1, CCDC88A, GCFC2, ROCK2, GK5, SPIN2B, HINFP, S100A14, FAM229B, SPATA2L, ERMAP, LPCAT1, MRPS18C, PREX2, WDR41, BLOC1S2, ANKRD50, SNAPC3, TRIM4, NMRK1, LRRK1, SRD5A1, CHKA, MRNIP, ESF1, DENND4B, VWDE, MOCS2, CEP43, WASF2, DHTKD1, ANKRD42, SELENOI, ARMC1, MARCHF8, MKKS, MTF2, IFT38, TFB2M, CDK3, UTP4, LTBP2, DEK, ESYT2, POLI, HIPK3, RHOJ, RBM45, ADAM22, AMFR, SLC35E3, ZNF616, ATXN3, PPT1, NARS2, UBAP2, EIF2AK1, SDR42E1, OTUB2, SPTLC1, ISG20L2, MAN2A2, AIG1, CERS4, TBXA2R, RIOX2, NFKBIE, ZNF737, PPM1K, ATP8B1, EPSTI1, ELL3, KTN1, PRR11, ACACB, ALDH6A1, CCNJ, ACO1, ACSBG1, MT1M, S1PR3, P4HA1, CDC42SE1, NOA1, EXOC4, ZNF93, KNTC1, DRAM1, OPTN, DUSP3, ZFP14, ZNF529, GIMAP1, SUGT1, H2AZ2, THBS2, PRCP, CASD1, DFFB, OR51E1, THAP3, ENOSF1, MMP7, TRIP6, ACOT2, KIAA0753, ZRANB2, DMXL1, IRF5, TOR1AIP2, NDUFS1, HEATR1, TMEM161A, TXNRD2, CACNA1E
Column: pgen.1008977.s009.xlsx-Thyroid-Gene_ID
Caption: 5% with a pA-QTL in at least one tissue (see examples in Fig 2B–2D; **S3 Table**)  PAS pA-QTLs and their association with eQTLs and GWAS SNPs.(XLSX)  Click here for additional data file

Genes (353): MYEF2, TRAPPC3, TBC1D15, ATXN3, NT5DC3, AVL9, SELENOI, HLA-A, ESF1, SMAD2, TRIP6, TNFRSF11A, PCDHB2, MIER1, SYTL3, WFDC3, ZNF529, IMMP2L, AK1, BCAS4, DRAM1, CDT1, CACNA1E, EIF4E, SOD2, ENTPD2, OSGEP, RBM11, AMFR, TNIP3, ESYT2, SFXN1, MRPS10, RNF150, H2AZ2, SLFNL1, GPR155, MTF2, HINFP, KMT2C, CHURC1, PLEKHG3, FAM135A, IGFLR1, NFKBIE, METAP1, CPS1, LVRN, SLC2A3, XPO4, SACM1L, NHERF2, HLA-E, ZNF417, ENDOD1, SLC35E3, EXOC4, MRPS18C, ARHGAP18, NDUFAF5, ENPP1, RBM45, GSTO1, TNFRSF10A, S1PR3, LNPK, ATIC, ISG20L2, ZNF93, GNAL, CCNG1, POLR1A, UGGT1, DFFB, NOA1, LRRK1, RIGI, MMP7, ROCK2, IFT54, SURF6, MOCS2, NDUFS5, ST8SIA1, PSD3, NCAPD2, TMEM98, PHLDB2, MFN1, TMEM165, USP3, PRTFDC1, DMXL1, RAB3C, NDUFV3, SUGT1, PPT1, HACD1, ANKRA2, ARPC5, HIPK3, EPSTI1, PJA2, HEATR1, GCFC2, DRC9, PDZD8, GOPC, TRIM4, VWDE, TMX3, OLA1, LPCAT1, L3HYPDH, CDC42SE1, FAM229B, TOR1AIP2, ALDH6A1, PANX1, GPD2, BAG2, RPAP3, LUZP1, ZNF737, ZRANB2, RALB, PHLDB3, CASD1, DHTKD1, SRGAP1, MGP, PPP2R1B, CRIPT, LSM8, CCNJ, CAV1, NREP, OR51E1, WASF2, RHOJ, SLC27A2, EPS15, ZSWIM7, GALNTL6, EIF3F, GM2A, PAM, CEP41, LPCAT2, ACO1, NFS1, RPL22L1, LGI2, MAN2A2, ZNF268, HIF1AN, DIP2A, ZNF483, L3MBTL1, MARCHF1, CHKA, RPAP2, CHDH, TARS3, UTP4, GLRB, GIMAP1, POLR3G, SLC35F5, BECN1, ANKRD42, EVC, PDPR, MLF1, RNF169, MED28, CEP43, SPATA2L, DCP2, PTGR2, SNX31, SS18, S100A14, FCHSD2, SLC51A, GNS, TTC9, ETNPPL, MTRF1L, PIAS2, TRIO, QRSL1, WDR33, SHMT1, H4C16, OTUB2, FAM222A, ASB1, WDR36, CNIH2, MRTO4, DEK, SLFN12, PRR11, SP110, WDR73, RIOX2, CACUL1, TMX1, ATP8B1, ZNF117, INSIG2, WDR13, PARP8, DENND2D, KTN1, KCNAB3, USHBP1, PPP3R1, SDHD, IRAK1BP1, ELL3, C9orf78, PRCP, DUSP3, CCDC88A, SMC2, TMPO, GK5, TMEM231, CERS2, TLL1, CLPB, NUP54, ZNF732, ACSBG1, KNTC1, PTPN18, ANGPT2, ANKRD50, DHRS7, DIP2B, WDR41, SPTLC1, CDK17, HNRNPDL, LTBP2, P4HA1, SLC25A32, KBTBD2, NDUFS1, PREX2, NARS2, TMEM33, XPR1, ZFP14, UBE2D3, EIF2AK1, OPTN, AP5Z1, MT1M, CERS4, KIAA0753, EID2, MRNIP, ENOSF1, RPL9, NAB1, TFB2M, THAP3, ZNF736, MARCHF8, YME1L1, ACTR2, KCTD16, RNF41, KLF2, MKKS, SRD5A1, PCDH7, MTRR, RSRC2, TM4SF18, TSPYL6, MRS2, GOLGA8B, NKPD1, TBXA2R, TP53RK, SPIN2B, IFT38, MBD5, SDR42E1, NUDT19, B4GALT1, POT1, BAG1, ZDHHC21, ADI1, FPGS, DNM1, ABLIM1, SCCPDH, STK17B, NMRK1, TXNRD2, PRPH2, PTER, ACOT2, TMEM161A, SUDS3, LYPD1, PPM1K, ERMAP, AHNAK2, RPS12, ARF3, CACYBP, MDN1, DNAH11, MYO9A, COL28A1, SLC15A2, THBS2, DENND4B, EIF2A, AIG1, PTPN21, CLDN1, GEMIN4, SNAPC3, UBAP2, PLCD3, POLI, ADAM22, B3GLCT, MS4A7, DPY30, BLOC1S2, MAN1A2, SLC2A5, ZNF681, GSTA4, CDK3, PGRMC1, RABGEF1, ZNF616, ARMC1, CIMAP3, DCK, ACACB, IRF5, HLA-DQA1
Column: pgen.1008977.s009.xlsx-Thyroid-Gene_Symbol
Caption: 5% with a pA-QTL in at least one tissue (see examples in Fig 2B–2D; **S3 Table**)  PAS pA-QTLs and their association with eQTLs and GWAS SNPs.(XLSX)  Click here for additional data file

Genes (195): LSM8, HLA-DQA1, RBM45, MARCHF8, RNF41, TMX1, SURF6, RAB11FIP1, TNFRSF10D, C9orf78, RPL22L1, PDZD8, CHDH, CRIPT, MRPS18C, OTULINL, PANK3, BLOC1S2, SPATA2L, EIF2A, ERMAP, MDN1, WFDC3, PTER, RPL9, GNS, HIF1AN, DIP2B, STK17B, EXOC4, PJA2, BAG2, WDR36, SMC2, HLA-A, GNAL, SPTLC1, ZNF737, TNFRSF11A, TMPO, TFIP11, IGFLR1, ACO1, POLR1A, SLBP, RIGI, SRD5A1, CCNG1, SLC35F5, B4GALT1, POLR3G, SLC15A2, KLF2, DFFB, SFXN1, GCFC2, CEP41, ACACB, FPGS, NMRK1, TP53RK, LRRK1, NFKBIE, CACUL1, ITGA4, TBXA2R, ARF3, SHMT1, PGRMC1, C1GALT1, UTP4, MYO9A, NREP, WDR41, YIPF3, L3HYPDH, BECN1, GIMAP1, CRAT, PPM1K, ENOSF1, P4HA1, PAM, BAG1, CERS2, B3GLCT, SP110, NUDT19, DPY30, SDR42E1, ADI1, ARMC1, CHKA, ALDH6A1, CEP43, RNF169, PARP8, HNRNPDL, RABGEF1, ITGAV, IRF5, SNAPC3, ACOT2, WDR33, KIAA0753, EIF2AK1, NAB1, ISG20L2, ZNF483, TTC9, ZNF417, DDX21, OSGEP, NDUFS5, NCAPD2, ESF1, NDUFS1, ATOX1, HIPK3, ESYT2, MTF2, GATB, RPAP3, DIP2A, CFL2, KMT2C, TMEM33, ARPC5, PPP2R1B, ZNF732, UGGT1, H2AZ2, ATP8B1, SLFN12, ACTR2, PPT1, MOCS2, DMXL1, KCNAB3, DSG3, ADGRE1, NCR3, MS4A7, WASF2, MTRR, XPR1, MTRF1L, MKKS, MTHFD2, AP5Z1, LPCAT1, XPO4, IRAK1BP1, METAP1, TRIP6, PIAS2, AVL9, SLC35E3, GIMAP7, ROCK2, CHURC1, GM2A, HEATR1, OPTN, ENTPD2, MIER1, ZSWIM7, DRC9, SACM1L, BCAS4, ELL3, GGCX, HINFP, PHLDB3, TRIM4, MARCHF1, TMEM176A, SELENOI, AMFR, LPCAT2, IL13RA1, RIOX2, TXNRD2, DHRS7, CYP51A1, CERS4, ARL6IP5, ADAM22, SUDS3, MED28, MED4, SCCPDH, NDUFV3, APOC1, WDR73
Column: pgen.1008977.s009.xlsx-Whole_blood-Gene_ID
Caption: 5% with a pA-QTL in at least one tissue (see examples in Fig 2B–2D; **S3 Table**)  PAS pA-QTLs and their association with eQTLs and GWAS SNPs.(XLSX)  Click here for additional data file

Paper: PMC7451987 (part 4 of 5)
